Gene lists read by software from the paper's tables and supplementary files (Rummagene). Names were converted to human gene symbols, whatever the organism studied; row order is not kept.

Genes (7): BLK, CXCR5, GTF2I, IL12A, IRF5, STAT4, TNFAIP3
Column: v1.xml-Table_1-Gene

Paper: PMC4018829
